Gene lists read by software from the paper's tables and supplementary files (Rummagene). Names were converted to human gene symbols, whatever the organism studied; row order is not kept.

Genes (127): ABCC1, ABCC4, ABO, ACADL, ACADM, ACADS, ACE, ACMSD, ACSM2A, ACSM5, ADHFE1, ADRA1A, AGXT, AHR, AKR1D1, ALDH18A1, ALOX12, ALPL, ALX3, ANGPTL3, ANKH, ANPEP, APOA5, APOE, ARSA, ASPG, BHMT, CBS, CCDC57, CETP, CFAP251, COMT, CPS1, CPT2, CRAT, CYP2C8, CYP2C9, CYP3A5, CYP4A11, DDC, DIP2C, DMBX1, ECI2, ELOVL2, ETFDH, F12, FMO3, FUT2, GADL1, GBA3, GCDH, GCKR, GGT1, GLS2, GMPR, GOT2, HAO2, HEATR4, HPS5, IDO1, ISYNA1, IVD, KLKB1, KNG1, KYAT1, LACTB, LIPC, LIPG, MARCHF8, MBOAT7, MCCC1, MGAM, NASP, NAT2, NAT8, NR1I3, NT5E, NUBP2, OPLAH, PAH, PAOX, PDXDC1, PEX5L, PHGDH, PM20D2, PPM1K, PRODH, PRRC2A, PSPH, PYROXD2, RAB3GAP1, RNF167, SCAPER, SCD, SGPP1, SH2B3, SKIC2, SLC13A5, SLC16A10, SLC16A9, SLC17A3, SLC1A4, SLC27A2, SLC2A9, SLC51A, SLC5A11, SLC5A6, SLC6A12, SLC6A13, SLC6A20, SLC7A5, SLC7A6, SLC7A9, SLCO1B1, SNAI2, SPTLC3, SRD5A2, SUCLG2, SULT2A1, TDO2, THEM4, TKT, TYMP, UGT1A1, UGT3A1, ZCWPW1, ZPR1
Column: NIHMS58114-supplement-2.xlsx-Table_S6-Unnamed_2
Caption: in either plasma or serum from 7,824 adult individuals from two European population studies (**Supplementary Table 1**)

Genes (92): ABO, ACADL, ACADM, ACADS, ACE, ACMSD, ADHFE1, AHR, AKR1C4, AKR1D1, ALDH18A1, ALOX12, ALPL, ANGPTL3, ANPEP, APOA5, ARSA, ASPG, BHMT, CBS, CETP, COMT, CPS1, CPT2, CRAT, CYP2C9, CYP3A5, CYP4A11, DDC, ECI2, ELOVL2, ETFDH, F12, FADS1, FMO3, FUT2, GCDH, GCKR, GGT1, GLS2, GMPR, GOT2, HAO2, IDO1, ISYNA1, IVD, KLKB1, KNG1, KYAT1, LIPC, LIPG, MBOAT7, MCCC1, NAT2, NAT8, NT5E, OPLAH, PAH, PHGDH, PPM1K, PRODH, PSPH, PYROXD2, SCD, SGPP1, SLC13A5, SLC16A10, SLC16A9, SLC1A4, SLC22A1, SLC22A5, SLC27A2, SLC2A9, SLC5A11, SLC5A6, SLC6A12, SLC6A13, SLC6A20, SLC7A5, SLC7A6, SLC7A9, SLCO1B1, SPTLC3, SRD5A2, SUCLG2, SULT2A1, TDO2, THEM4, TKT, TYMP, UGT1A1, UGT3A1
Column: NIHMS58114-supplement-2.xlsx-Table_S6-Unnamed_8
Caption: in either plasma or serum from 7,824 adult individuals from two European population studies (**Supplementary Table 1**)

Genes (97): ADHFE1, AGBL5, AKR1C3, ALDH18A1, ALMS1, ALPL, ANPEP, APOC2, APOE, ARSA, BHMT, BHMT2, BUD31, CBS, CC2D2B, CETP, CPSF4, CRAT, CYP3A5, CYP4B1, CYP4V2, DISP2, EIF2B4, ELL, ENDOG, ENTPD1, ETFDH, F12, FADS1, FADS3, FMO2, FMO3, FTSJ3, FUT2, GCDH, GLS2, GOT2, GTF3C2, IER5L, IL5, IVD, KCNH2, KHK, KLC1, LINGO4, LIPC, LIPG, MBOAT7, MCCC1, MLEC, MSH4, NOTCH2, NT5E, NTN5, P4HA2, PDLIM4, PHGDH, PKN3, PLA2G15, PPM1K, PPP1R13B, PREB, PRKCD, PRODH, PTPA, RAB24, RAD50, RASIP1, RBMS2, REPIN1, S100A10, SCD, SCO2, SLC16A9, SLC22A4, SLC22A5, SLC5A11, SLC5A6, SLC7A5, SLC7A9, SLTM, SPRYD4, SPTLC3, SULT2A1, SULT2B1, THEM4, TMC4, TMEM176A, TRIM4, TRMT61A, UBA52, VXN, XRCC3, ZDHHC8, ZER1, ZFP90, ZNF394
Column: NIHMS58114-supplement-2.xlsx-Table_S10-Unnamed_3
Caption: in either plasma or serum from 7,824 adult individuals from two European population studies (**Supplementary Table 1**)

Genes (32): ADHFE1, ALDH18A1, ALPL, APOE, ARSA, BHMT, CBS, CETP, CRAT, CYP3A5, ETFDH, F12, FADS1, FMO3, FUT2, GCDH, GLS2, GOT2, IVD, LIPG, MCCC1, NT5E, PHGDH, PRODH, SCD, SLC16A9, SLC22A4, SLC5A11, SLC5A6, SLC7A5, SLC7A9, THEM4
Column: NIHMS58114-supplement-2.xlsx-Table_S11-Unnamed_4
Caption: in either plasma or serum from 7,824 adult individuals from two European population studies (**Supplementary Table 1**)

Genes (39): ACADL, ACADM, ACADS, ACE, AKR1C4, AKR1D1, ALDH18A1, ALPL, ANGPTL3, APOA5, APOE, ARSA, CBS, CETP, CPS1, CPT2, DDC, ETFDH, F12, GCDH, GGT1, IVD, KLKB1, KNG1, LIPC, MCCC1, NT5E, PAH, PHGDH, PRODH, PSPH, SLC22A5, SLC2A9, SLC6A20, SLC7A9, SLCO1B1, SRD5A2, TYMP, UGT1A1
Column: NIHMS58114-supplement-2.xlsx-Table_S12-Unnamed_1
Caption: in either plasma or serum from 7,824 adult individuals from two European population studies (**Supplementary Table 1**)

Genes (10): ACE, ADRA1A, COMT, CPS1, DDC, KLKB1, MGAM, NR1I3, PAH, SRD5A2
Column: NIHMS58114-supplement-2.xlsx-Table_S13-Supplementary_Table_13
Caption: in either plasma or serum from 7,824 adult individuals from two European population studies (**Supplementary Table 1**)

Genes (27): ABCC1, ACE, ADRA1A, AGXT, AHR, AKR1C3, ALOX12, ALPL, ANPEP, APOE, ARSA, CBS, CETP, COMT, CPT2, CRAT, DDC, F12, HAO2, IDO1, KNG1, PAH, SCD, SLC7A5, SRD5A2, TKT, TYMP
Column: NIHMS58114-supplement-2.xlsx-Table_S14-Supplementary_Table_14
Caption: in either plasma or serum from 7,824 adult individuals from two European population studies (**Supplementary Table 1**)

Paper: PMC4064254
